Paper: PMC11075355 (part 2 of 2)
Gene lists read by software from the paper's tables and supplementary files (Rummagene). Names were converted to human gene symbols, whatever the organism studied; row order is not kept.

Column: 13059_2024_3253_MOESM3_ESM.xlsx-Tab_S27-Unnamed_8
Genes (9): CALD1 CSTB GTF2F2 HIPK2 MCCC2 PTN RPS6KA2 TUBA1B VPS13C

Column: 13059_2024_3253_MOESM3_ESM.xlsx-Tab_S30-Unnamed_7
Genes (1181): AASDHPPT ABAT ABCA1 ABCC2 ABCE1 ABCG2 ABHD2 ABHD4 ABL1 ABLIM1 ABLIM3 ABR ACAA2 ACADL ACCSL ACOT7 ACOX1 ACSF3 ACTN4 ACTR2 ADAMTS12 ADAMTS18 ADAMTS20 ADAMTS6 ADAMTS7 ADCY10 ADCY9 ADD1 ADD3 ADGRA3 ADGRL2 ADGRL3 ADK ADORA3 ADRA1A ADTRP AEBP2 AFF1 AFG2A AGAP1 AGBL4 AGMO AGO1 AHSA1 AIFM2 AIMP1 AK4 AKAP6 AKAP9 AKT3 ALDH1A2 ALDH4A1 ALMS1 ALOX15 ALPL AMBRA1 ANKRD11 ANKRD44 ANKS1A ANXA7 AOX1 AP1AR AP3B1 AP4B1 APBA2 APBB1IP APBB2 APC APCDD1 API5 APIP APLP2 APP ARAP1 ARHGAP15 ARHGAP28 ARHGAP5 ARHGEF10L ARHGEF12 ARHGEF2 ARHGEF4 ARID1B ARID2 ARL1 ARL15 ARL3 ARL8B ARMC1 ARRB1 ARSJ ASAH1 ASAP1 ASAP2 ASB15 ASCC1 ASH1L ASNS ASPN ASPSCR1 ATAD1 ATF1 ATF5 ATF6 ATG5 ATG7 ATP13A3 ATP1B1 ATP6AP1 ATP6V0D1 ATP6V1C1 ATP6V1E1 ATRNL1 ATXN1 ATXN10 AVEN AZIN1 B2M B4GALT4 BAZ2B BBX BCAM BCAS3 BCAT1 BCKDHB BCO1 BDP1 BICRAL BIRC2 BIRC6 BLTP1 BMPER BMPR1A BMPR2 BMS1 BNC2 BPTF BRAF BRD10 BRD7 BRDT BRWD1 BTAF1 BTBD3 BTG1 BZW1 BZW2 C10orf90 C2orf76 C8orf34 CA5B CACNB2 CALCRL CALD1 CAMK4 CAMKMT CAMTA1 CAP2 CAPN1 CAPRIN1 CARF CARMIL1 CASP10 CAT CATSPERB CBR3 CCAR1 CCDC39 CCDC60 CCDC91 CCT2 CCT4 CD36 CD38 CDC27 CDC42 CDH11 CDH13 CDIN1 CDK1 CDK14 CDK19 CDK3 CDK6 CDKAL1 CDKL5 CENPP CEP162 CEP63 CEP95 CERS3 CFDP1 CFLAR CHCHD3 CHD9 CHEK1 CHEK2 CHLSN CHMP2B CHN1 CILP CKAP2L CKM CKMT2 CKS2 CLASP2 CLCN1 CLEC3B CLIC4 CLIP3 CLPP CLPX CLSTN3 CLTC CMBL CMPK1 CMSS1 CMTM4 CMTR1 CNIH1 CNOT2 CNOT4 COBLL1 COG5 COL11A1 COL12A1 COL14A1 COL18A1 COL22A1 COL23A1 COL25A1 COL4A6 COL5A1 COLEC12 COMMD1 COMMD6 COPG2 COPS4 COQ10B COQ6 CORIN CORO1C COX4I1 COX7A2L CPE CPPED1 CPQ CRADD CREBBP CREM CRMP1 CROT CRYBG1 CSNK1G3 CTDSPL2 CTH CTNNA3 CTNND1 CTNND2 CUBN CUL5 CUL7 CXADR CXCL2 CYFIP2 CYP4B1 CYTH3 DAB2 DACH1 DAD1 DAG1 DAPK2 DAZAP1 DCAF12 DCAF6 DCP1A DCP2 DCTN6 DDX46 DENND5A DEPDC1B DHX9 DIAPH2 DLC1 DLD DLG1 DLGAP4 DMD DMGDH DMXL1 DNAAF2 DNAH6 DNAJC10 DNAJC17 DNM2 DNM3 DNMT1 DOCK1 DOCK2 DOCK4 DOCK9 DOP1B DPF3 DPH6 DPP4 DPY19L1 DPY19L3 DPYD DSC2 DST DTNBP1 DUSP16 DUSP9 DYM DYNC1I2 DYRK1A DYSF E2F1 ECI2 ECM2 EEIG2 EFEMP1 EFNA5 EGFR EHBP1 EIF2AK2 EIF4G3 ELF2 ELK3 ELL2 ELOVL5 ELOVL6 ENOX1 ENSA ENTPD5 ENTPD7 EPB41L2 EPB41L3 EPB41L5 EPHA3 EPHX1 EPHX2 EPS15L1 ERBIN ERG ERGIC1 ERI3 ESCO1 ESPN EVI5 EXOC1 EXOC4 EXOC5 EXOC6B EYA4 EZH2 FAF1 FAM135A FAM13A FAM171A1 FAM227B FAM81A FANCI FAR1 FASTKD1 FBLIM1 FBLN7 FBN2 FBXL17 FBXL18 FBXO30 FBXW7 FCF1 FCHSD2 FCSK FDPS FEM1C FGF13 FHIP1A FHL5 FKBP5 FLT1 FLVCR1 FLYWCH2 FMC1-LUC7L2 FMO1 FOCAD FOXN3 FOXP1 FRMD3 FRMD4A FRMD6 FRRS1 FRY FRYL FUCA1 FUT8 FYB2 GALK2 GALNT17 GARS1 GAS2 GASK1B GCA GCK GCNT2 GDAP2 GFM1 GFM2 GJB1 GLB1 GLDN GLI3 GLRA3 GMDS GNA15 GOLGA4 GOLGB1 GOSR1 GPATCH2L GPC3 GPC6 GPD2 GPHN GPM6A GPM6B GPR155 GPRC5B GPT2 GRAMD1B GRAMD1C GRAMD2B GRB10 GREB1L GRIK2 GRK5 GRM4 GSN GSTZ1 GTF2A1L GTF2F2 GTF3C4 GTPBP8 GUCY1A1 GUCY1A2 GUCY1B1 GULP1 HACD2 HACL1 HADHB HBB HDAC1 HDAC11 HDAC9 HDGFL3 HDIP1 HEATR3 HEATR5B HERC1 HERPUD1 HGD HIBADH HIBCH HIPK1 HIPK2 HLTF HMCN1 HMGN1 HNRNPR HOOK3 HPCAL1 HRH4 HSF1 HUWE1 IARS1 IDE IFIH1 IFT81 IFT88 IGF1R IGF2BP2 IGF2BP3 IL20RA IL4R IL6ST IL7 IMMP2L INIP INPP4B INSR INTS8 IP6K1 IPMK IPO11 IQGAP1 IQUB IREB2 ITCH ITGA6 ITGA9 ITGB1BP1 ITPR1 ITPR2 IVD JADE1 JAK2 JAZF1 JMJD1C KANK1 KANSL1 KATNBL1 KCMF1 KCND2 KCNIP4 KCNJ16 KCNQ4 KCTD20 KCTD4 KDM2A KDM7A KHDRBS2 KIAA0586 KIF18A KIF5B KIFAP3 KIFC1 KIT KLF12 KLHDC2 KLHL20 KLHL23 KMT2E KPNA1 KPNA3 KREMEN1 KTN1 LAMA1 LAMA3 LAMA4 LAMC1 LAPTM4B LARP1B LARP4 LCLAT1 LEF1 LEO1 LGMN LIAS LIFR LIG1 LIMK2 LIN7C LIPC LMBRD1 LMF1 LMNB1 LMO7 LNPK LOXL2 LPCAT4 LPGAT1 LPP LPXN LRCH3 LRP2 LRPPRC LRRC28 LRRIQ3 LRRK1 LSAMP LTBP2 LVRN LY86 LYST LZTS1 MACF1 MACROH2A1 MAEL MAGI3 MAN2A2 MAP3K13 MAP3K7 MAP7 MAPKAP1 MARCHF5 MASTL MATN2 MBNL3 MCC MCCC1 MCPH1 MCTP1 MCTP2 MCU ME1 MED12L MED13L MED4 MED6 MED7 MEF2C MEIS2 MERTK METAP1 METTL16 MFGE8 MFN1 MGAT5 MGMT MGST2 MICAL2 MICAL3 MID1 MINDY2 MINPP1 MIPEP MIS18BP1 MKLN1 MLH3 MLLT1 MLLT3 MMP16 MMS22L MNAT1 MND1 MOB4 MOXD1 MPZ MPZL3 MRPS14 MRPS22 MRPS23 MRPS27 MRTFA MSANTD3-TMEFF1 MSH2 MTA3 MTCL1 MTIF2 MTMR7 MTREX MTTP MTUS1 MYADML2 MYCBP2 MYEF2 MYH8 MYLK MYO1E MYO5A MYO9A NAA15 NAA25 NAALADL2 NAT10 NAV1 NBEA NBN NCBP2 NCKAP1 NCOA2 NCOR2 NDUFB6 NDUFB9 NECTIN1 NEDD4L NEK3 NELL2 NEMF NF1 NFATC3 NFE2L2 NFE2L3 NFIB NGLY1 NHLRC3 NHSL1 NLK NOL4 NOL4L NOS1 NOVA1 NOX4 NPC1 NPL NPNT NR2C1 NR6A1 NSD1 NSD3 NT5C3A NT5DC1 NT5DC2 NTN1 NUDCD1 NUDT3 NUMA1 NUMB NUP205 NUP214 OBSCN OGDH ORC4 ORC5 OSBPL10 OSBPL11 OSBPL9 OSR2 OTOG OTULINL OXR1 OXSR1 P4HA1 P4HA2 PACSIN2 PAFAH1B1 PALS1 PAM PAPSS1 PAPSS2 PAQR9 PARD3 PARG PARP4 PARVA PATJ PBX4 PCDH7 PCDHAC2 PCED1B PCNX1 PCP4L1 PCSK5 PCYT1A PDE1A PDE3A PDE4B PDE4D PDE8A PDE9A PDGFRA PDHB PDHX PDXDC1 PDXK PEBP4 PEPD PGPEP1 PHACTR1 PHC2 PHF2 PHF21A PHF8 PHKB PHLDB2 PIAS1 PIK3C2A PIK3CA PIK3CG PIK3R1 PIKFYVE PITPNM2 PIWIL2 PKN2 PKNOX2 PKP4 PLA2G4A PLA2G6 PLA2R1 PLAG1 PLAUR PLCB1 PLCB4 PLCL1 PLCL2 PLD1 PLEC PLEKHA3 PLEKHA5 PLEKHA7 PLEKHF1 PLPP1 PLS1 PLVAP PLXDC2 PLXNC1 PML PMS1 PNP PNPT1 POLA1 POLE POMT1 PPARG PPFIBP1 PPHLN1 PPIP5K2 PPM1L PPP1CB PPP1R12B PPP2R2A PPP2R3A PPP2R5D PPP2R5E PPT1 PRDM2 PREX2 PRIM2 PRKAB2 PRKAG2 PRKAR1A PRKCI PRKCZ PRKD1 PRKN PRLR PRMT3 PROS1 PRPF3 PRSS12 PRTG PSIP1 PSKH1 PSMA3 PSMA6 PSMC6 PSMD14 PTBP2 PTBP3 PTGER3 PTK2 PTPN11 PTPRC PTPRJ PTPRS PUS7 PWWP2A PXN QDPR QKI QSER1 RAB40B RABEP1 RABGAP1 RABGAP1L RAI14 RALGAPA2 RALGPS2 RALY RANBP2 RAP1B RAPGEF5 RASA1 RASAL2 RASSF3 RB1 RBFOX1 RBFOX2 RBM26 RBM6 RBMS2 RBMS3 RBPMS RBPMS2 RCHY1 REEP5 REL RELN REPS1 REPS2 RESF1 REST RETREG1 REV1 REV3L RFX7 RGS22 RHOBTB3 RLBP1 RLF RMDN2 RMI1 RNF13 RNF144B RNF150 RNF2 RNF220 RNF38 ROBO1 ROBO2 ROCK1 ROR1 ROR2 RORA RORB RPAP3 RPL26L1 RPL3 RPL7A RPRD1A RPS6KA5 RPS6KC1 RRM2B RSF1 RSRC1 RSU1 RTF1 RTN2 RUSC1 RXRG RYK S100PBP SAMD4A SANBR SASS6 SBF1 SBSPON SCAF11 SCFD1 SCML2 SCNN1B SCUBE1 SCYL2 SDAD1 SDC2 SDHB SDK1 SEC23IP SEC24A SEC24D SELENOP SEMA5A SEMA6D SENP2 SEPTIN11 SEPTIN7 SESN1 SETBP1 SETX SF3B1 SF3B3 SH3BGR SH3BP2 SH3PXD2A SHF SIK3 SKI SLC12A3 SLC13A1 SLC16A1 SLC16A5 SLC16A7 SLC18A2 SLC1A3 SLC20A2 SLC25A13 SLC25A36 SLC25A40 SLC28A2 SLC2A13 SLC30A9 SLC35D4 SLC35F1 SLC3A2 SLC44A5 SLC4A8 SLC7A11 SLC7A8 SLC8A1 SLCO1A2 SLIT2 SLTM SMAD4 SMAP1 SMARCA5 SMARCC1 SMC4 SMCHD1 SMIM19 SMOC1 SMURF2 SNRPF SNTB1 SNU13 SNW1 SNX10 SOAT1 SOCS5 SORBS1 SORBS2 SOS1 SOX5 SOX6 SPAG9 SPART SPAST SPATS2 SPATS2L SPC25 SPECC1 SPRING1 SPRY1 SPSB1 SREK1IP1 SRP54 SRP72 SRPK2 ST6GALNAC1 ST6GALNAC3 ST7L ST8SIA1 STAG2 STIM2 STK24 STON2 STPG4 STT3A STX12 STX17 STX6 STX8 STXBP1 STXBP3 SUCO SUDS3 SUGCT SUGP2 SUGT1 SULF1 SUMO1 SUN3 SVEP1 SYNE2 SYT12 TAFA4 TAGLN TANC2 TAOK1 TARS1 TBC1D15 TBC1D23 TBC1D5 TBC1D9B TBL1XR1 TBL3 TCAF1 TCF12 TCF3 TCFL5 TENM3 TFPI2 THAP1 THAP2 THOC2 THRB THSD4 THUMPD1 TIAM1 TJP1 TLK1 TLK2 TLN2 TMED5 TMEM132C TMEM164 TMEM182 TMEM237 TMOD3 TMPRSS13 TMPRSS15 TMTC1 TNC TNNT1 TNPO1 TOMM70 TOX TPCN1 TPK1 TPRG1 TRAM1 TRAP1 TRAPPC8 TRAT1 TRDN TRIM23 TRIM24 TRIM37 TRMO TSC22D3 TSPAN12 TSPAN16 TSPAN18 TSPAN33 TTC7B TUBA1B TUSC3 TXNRD1 U2SURP UACA UBA6 UBAP2 UBE2E2 UBE2V2 UBE2W UBR2 UBR3 UBXN2A UBXN4 USP34 USP37 USP46 USP54 USP8 UTRN VAT1 VCAN VDAC1 VEZT VGLL3 VIPR2 VMP1 VPS13A VPS13B VPS13C VPS13D VPS26A VPS45 VPS54 VSIG10 VTI1A VWF WAPL WASF2 WASHC4 WDFY3 WDR41 WDR48 WDR7 WDR76 WDTC1 WLS WNK2 WNT5B WWOX WWP1 XIRP2 XPO1 XPR1 YAP1 YES1 YIPF6 YPEL5 YTHDC1 ZBTB20 ZBTB25 ZBTB38 ZBTB44 ZC2HC1A ZC3H6 ZC3H7A ZEB1 ZFAND6 ZFYVE1 ZHX1 ZMAT3 ZMYM4 ZNF106 ZNF148 ZNF205 ZNF236 ZNF274 ZNF276 ZNF277 ZNF280C ZNF326 ZNF366 ZNF410 ZNF532 ZNF609 ZNF644 ZNF654 ZYG11B

Column: 13059_2024_3253_MOESM3_ESM.xlsx-Table_S35-Unnamed_17
Genes (224): ABCA8 ABL1 ACSM5 ADAT2 AIMP2 AMZ2 ANKAR ANKRD33B ASB6 ASRGL1 ASS1 ATG14 ATL3 B3GAT3 BEST1 BIN3 BSCL2 C13orf42 C1orf174 C9orf78 CCAR2 CCDC69 CCN1 CDPF1 CDX2 CELSR1 CERK CHCHD5 CHIC2 CHP2 CIZ1 CLCA1 CLCA2 CLCA4 CLP1 CNTNAP1 COL3A1 COL5A2 COLEC11 COQ4 COX4I1 CPSF7 CRAT CRISPLD2 CSKMT CTNND1 CYB561A3 CYTH3 DAGLA DDAH1 DDB1 DLG1 DMTN DNAAF1 DNAI3 DNM1 DRC9 DSTYK DTX4 EEF1G EEIG1 EIPR1 ENTPD4 FADS1 FADS2 FADS3 FAM111A FAM111B FDFT1 FEN1 FERMT3 FHIP2B FLT3 FPGS FSCN1 FSIP1 G3BP1 GANAB GATA4 GLE1 GLS GLYATL2 GPR107 GTF3A GULP1 HACD2 HIBCH HMCN2 HR HSBP1 IER5L INCENP INPP1 INTS5 KCNG4 KDR KIAA0513 KISS1 KIT LDHB LGALS12 LNX2 LOXL2 LRFN4 LRRC10B LRRN2 LRSAM1 MAP9 MBL2 MBTPS1 MDM4 MEAK7 MED30 METTL9 MFSD6 MIGA2 MIX23 MLYCD MRPL16 MS4A2 MSTN MTA2 MTIF3 MTURN MYLK MYO1B MYT1L NAA40 NAB1 NCBP2 NEK3 NEMP2 ODC1 ODF2 ODF2L ORMDL1 OSBP OSGEPL1 P2RX3 PAK2 PDGFRA PEBP4 PHACTR3 PHYHD1 PIP5KL1 PIWIL2 PKN3 PLEKHA6 PMS1 POC1B POLR1D POLR2G PPARA PRR5 PTGES PTGES2 PTH PTPA RAC1 RAD21 RASL11A RASSF3 RBBP5 RBFOX1 RCOR2 REEP4 ROM1 RPL21 SCD5 SCGB1A1 SELENOF SELENOH SERPING1 SFTPC SH3GLB1 SH3GLB2 SIRAL2 SLC15A3 SLC22A6 SLC27A4 SLC2A8 SLC30A8 SLC3A2 SLC40A1 SLC43A1 SLC47A1 SORBS3 SPOUT1 SPTAN1 SSRP1 ST6GALNAC4 STAT1 STAT4 SYDE2 SYT7 TAF1B TAF6L TIMM10 TKFC TMEM138 TMEM216 TOR2A TP73 TRAPPC12 TRMT6 TRUB2 TTC16 TTC38 TTC9C UBXN1 UQCC3 USP12 USP20 USP42 VPS37C VWCE WASF3 WDR74 WDR75 WFDC1 XPO7 YWHAQ ZNF467 ZNHIT6

Column: 13059_2024_3253_MOESM3_ESM.xlsx-Table_S36-Unnamed_4
Genes (10): CLCA2 FDFT1 HACD2 KISS1 NEK3 RASSF3 RBFOX1 SCD5 SLC30A8 SLC40A1

Column: 13059_2024_3253_MOESM3_ESM.xlsx-Table_S38-Unnamed_12
Genes (41): ASRGL1 ATL3 B3GAT3 BEST1 BSCL2 CPSF7 CSKMT CYB561A3 DAGLA DDB1 EEF1G FADS1 FADS2 FADS3 FEN1 FERMT3 GANAB INCENP INTS5 LGALS12 LRRC10B MTA2 NAA40 POLR2G RCOR2 ROM1 SCGB1A1 SLC15A3 SLC22A6 SLC3A2 SYT7 TAF6L TKFC TMEM138 TMEM216 TTC9C UBXN1 UQCC3 VPS37C VWCE WDR74

Column: 13059_2024_3253_MOESM3_ESM.xlsx-Tab_S40-Unnamed_12
Genes (256): ABCA5 ABCA6 ABCA9 ACTR5 ADAM28 ADGRA2 AIFM2 AK7 AMD1 AMIGO2 ANKRD33B ANTXR1 ANXA1 ANXA4 AP5M1 APOBEC2 ARSG ASB8 ATG3 ATOSB ATP5IF1 ATP6V1A ATP8A2 ATP9B AZIN1 B4GALT5 BEST1 BIN3 BKGD BMP4 BRF2 BSCL2 BTBD7 C11orf68 CA11 CARD19 CCAR1 CCDC198 CCDC51 CCDC80 CD164 CD200R1 CD248 CD5 CDC40 CDK8 CELSR3 CFAP410 CHGA CLCN2 CLEC3B CLMN CLP1 CNIH1 COL13A1 COQ9 CRHR2 CRYBG2 CRYGS CSTF2T CTDP1 CTHRC1 CTNNA3 DDHD1 DDX21 DDX24 DDX50 DELE1 DEUP1 DHRS13 DICER1 DKK1 DNA2 DNAJC12 DPF3 DVL3 EIF4A2 ENDOU ENTPD4 ERO1A EXOC5 FABP5 FADS3 FAM20A FAN1 FBXO34 FBXO48 FERMT2 FGF12 FGF14 FHDC1 FHIP2B FIG4 FKBP14 FNIP1 GFPT1 GLRX5 GLYATL2 GM2A GMFB GNPNAT1 GOLGA5 GTF3A HARS2 HCRTR1 HDAC3 HDAC7 HK1 HRG IAH1 IFT20 ITGB1BP1 JMJD4 KDM2A KIFBP KNG1 KTN1 LNX2 LRRC10B MAGEL2 MAP3K13 MAP4K2 MBL2 MBOAT2 METTL21C MIDEAS MKKS MRPL11 MS4A7 MTIF3 MTMR6 MYPN NAA30 NAA50 NEB NEURL2 NMI NOL10 NRXN2 NTSR2 NUMB NUP58 OARD1 ODC1 OPA1 OSBP PACSIN2 PAPLN PAPOLA PC PCED1B PCSK6 PCYOX1 PDIA6 PDS5B PEBP4 PFKM PHC2 PHLDB2 PIGT POLR1D PPA1 PPP1R16B PPP2R5B PPP4R4 PRKCZ PRPF39 PSEN1 PSMC6 PTGER2 PTP4A2 PUM1 RAB34 RASL11A RBM25 RFC4 RGS9 RMP64 RNF6 ROPN1L RPAP3 RTRAF RUFY2 SACS SAR1A SCUBE1 SDC3 SENP2 SERAC1 SERHL2 SERPINA4 SERPINB6 SESN1 SEZ6 SHISA2 SHISA8 SLC24A3 SLC25A16 SLC38A4 SLC48A1 SLC9A8 SMIM26 SNRNP27 SNRPD2 SNRPG SNX25 SORBS3 SRGN ST6GAL1 STAM2 STOX1 SYVN1 TAF1B TAGLN3 TBCCD1 TCF20 TENT2 TET1 TIMCC TINAGL1 TLR2 TLR5 TM7SF2 TMC1 TMEM106C TMEM181 TMEM41A TMEM97 TMX1 TPP2 TRA2B TRIM11 TSPAN15 TTI1 TTLL1 TXNDC16 UBAP2L UBE2V1 UBE3A UQCC3 UQCRC1 USP12 VPS26A WASF3 WDR74 WSB1 YIPF3 YWHAQ ZAR1L ZBTB24 ZC3H6 ZCCHC17 ZFYVE1 ZNF197 ZNF263 ZNF502

Column: 13059_2024_3253_MOESM3_ESM.xlsx-Tab_S41-Unnamed_12
Genes (679): ABHD12B ACADM ACTR10 ACTR5 ADCY7 ADCYAP1R1 ADI1 AEBP1 AHR ALDH1A2 ALDH1A3 AMER2 AMPD1 AMPD3 ANKHD1 ANKRD12 ANKRD33B ANO6 ANXA7 AOC1 AP2A1 AP5M1 APBB3 APMAP ARAP3 ARCN1 ARF5 ARHGAP12 ARHGAP25 ARHGEF2 ARHGEF7 ARID4A ARL10 ARMC6 ARNT ARPC4 ARSG ASAP2 ASB2 ATG9B ATP2B4 ATP5IF1 ATP6V0B ATP6V1C2 ATP6V1F ATPAF2 ATXN10 B4GALT5 B9D1 BCAT2 BCL10 BCL6 BDKRB2 BFSP1 BIN3 BLVRA BMP1 BMP4 BPI BPNT2 BRD10 BRD7 BRPF1 BTBD16 BTBD7 BUD23 C1orf174 C1orf52 C5AR2 C5orf15 CA11 CALU CAMTA1 CAPN1 CASQ2 CAST CATSPER1 CCDC136 CCDC197 CCDC198 CCDC85B CCL14 CCL16 CCN1 CCNB1IP1 CCNB2 CDH1 CDH3 CDHR5 CDKL3 CDKN3 CDPF1 CDS2 CDX2 CENPU CEP104 CFAP43 CFAP73 CGRRF1 CHCHD6 CHD8 CHGA CHID1 CHMP7 CHPF2 CHRNA3 CIAO2A CLCA4 CLDN1 CLIC6 CLP1 CMTR1 CNEP1R1 CNIH1 COL18A1 COLEC11 COPS5 CORO6 COX8A CPNE1 CRABP2 CRELD1 CRHR2 CRLF3 CRPPA CRTAP CRTC1 CRYBA1 CRYZ CSNK1G1 CST6 CSTB CSTF2T CTH CTNND1 CTR9 CYB5B CYLD CYP7A1 CYP7B1 CYTH2 DAAM1 DCLK2 DDAH1 DDHD1 DDHD2 DDX24 DDX52 DENND2C DFFB DHDH DHRS13 DHRS7 DHRS7B DHX57 DIAPH1 DICER1 DLL1 DLX2 DMTN DNAH17 DNAI3 DNAJC11 DNAJC12 DNAJC18 DOCK8 DOK2 DPY30 DRC11L DRC3 DRG2 DSTN DTX4 DYNC1I2 DZANK1 E2F6 EBF3 ECEL1 EHBP1L1 EHD2 EIF4A3 EIF4G2 ELL ELMOD1 ELOVL5 EMC3 EMP3 ENTPD6 EPB41L3 EPN2 ERG28 ERGIC3 ERO1A ETV3 EXD2 EXOC5 FABP4 FAM110B FAM111B FAM81A FAN1 FANCM FASTK FASTKD1 FBXO33 FBXO34 FBXO9 FBXW7 FCGRT FERMT2 FHIP1A FKBP14 FLOT2 FLT1 FLYWCH1 FRAS1 FRG1 FSAF1 FTL FUT2 GALE GALNT11 GALNTL5 GARIN1A GARIN1B GARS1 GATA6 GATAD2A GBX1 GCC1 GCH1 GCK GEMIN2 GFRA2 GHRHR GIMAP2 GJA8 GLRX3 GLRX5 GMFB GNL1 GNPNAT1 GOLGA5 GORASP2 GPR135 GPR137C GPR153 GRM8 GSTA1 GTF3A GTSF1 GXYLT1 GYS1 H2BC21 HAPLN2 HAPLN4 HBEGF HDAC3 HDAC9 HEATR3 HERC1 HES2 HILPDA HMGCL HOMER3 HOXD3 HPCAL1 HPCAL4 HRC IAH1 ICA1 IFT20 IKZF5 IL4I1 IMMT INMT INO80C IQGAP3 IRAG1 IRF3 ISG20L2 ITGA5 ITGA6 ITGB1BP1 ITPRID1 JAG1 JKAMP KANK1 KCNK10 KCNK5 KIAA0586 KIAA1191 KIAA1755 KLHDC8A KLHL26 KMT2C KPNA6 KRTCAP2 KTN1 L3HYPDH LAMA1 LAMB2 LAMP5 LAMTOR2 LDHB LDLRAD4 LGALS3BP LGI3 LHX8 LIG3 LIN7B LINS1 LIPC LIX1L LMTK3 LNX2 LOXL2 LPIN1 LPP LPXN LRIT3 LRRC7 LRRC71 LRRC72 LRRIQ3 LYSET MACF1 MAGEL2 MAP2K3 MAPK1IP1L MARCHF2 MARVELD2 MAVS MBOAT2 MCOLN3 MDGA1 MDM4 MEMO1 METAP1D METTL25 METTL5 MFAP3 MGAT4B MGMT MINDY4 MIOS MKKS MMUT MNAT1 MRPL16 MRPL24 MRPL46 MRPL48 MS4A2 MT1X MTCH1 MTCL1 MTIF3 MTMR11 MTMR14 MTURN MTX2 MVP MYBPC1 MYCL MYH14 MYO1E MYO9A NAA20 NAA30 NAALADL1 NAPG NCKAP1L NDFIP1 NDRG2 NDUFA2 NDUFS5 NEK1 NEURL2 NEUROD6 NFAT5 NHLH2 NID2 NIN NIP7 NLRX1 NME6 NOA1 NOL10 NOP56 NOS3 NOSIP NPHP4 NRAS NSMAF NSUN2 NT5C1A NT5M NTN5 NUB1 NUFIP2 NUP58 ODF2L OGDH OOSP3 OR11H4 OSGEP OTOG OTUD7B OTX2 PABPC4 PAK5 PAN3 PANK4 PAPOLA PARK7 PARP2 PATL1 PBX4 PCDH18 PCDHAC2 PCDHGB5 PCNX4 PDCL PDE9A PDGFRL PDIA6 PDK1 PDX1 PEBP4 PENK PFDN1 PFKFB2 PHF13 PHOSPHO2 PHTF1 PHYHIP PIDD1 PIH1D1 PIP4P1 PIPOX PLAG1 PLBD2 PLEKHA4 PLEKHA7 PLEKHA8 PNRC2 POFUT4 POLD2 POLDIP2 POLR1D POLR3F PPFIA2 PPHLN1 PPIG PPP1R11 PPP1R14B PPP1R15A PPP1R16B PPP1R35 PPP1R42 PPP4R4 PRIMPOL PRKAG2 PRMT1 PRPF39 PRR15 PRRT3 PSD2 PSMA6 PSMC6 PSMD7 PTAR1 PTGER2 PUM3 PXDN PYGL QPCT RAB2A RAB2B RAB34 RAD18 RALA RALBP1 RAPGEF3 RASGRP3 RASL11A RASSF7 RBFOX3 RBM19 RBM46 RBPJL RCAN1 RCC1 REEP1 REM1 RFC5 RFX3 RHBDL2 RHEB RNASE1 RNASE12 RNF111 RNF144A RNF170 RNF207 RNMT ROCK2 ROPN1L RPGRIP1 RPL21 RPL22 RPRD2 RPS20 RPS6KA4 RPSA RRBP1 RRP1 RTRAF RUNX1 SACK1E SAG SAMD4A SAMHD1 SCAND1 SCNM1 SCRN1 SDCBP SDSL SELENOF SELENOH SELENOW SEMA6C SENP8 SEPTIN11 SERINC3 SERPINA4 SERPINB6 SETD5 SEZ6 SFTPC SH3GLB1 SIKE1 SIRAL2 SKIC3 SKP1 SLC13A2 SLC23A1 SLC24A3 SLC25A12 SLC25A37 SLC25A48 SLC30A6 SLC39A14 SLC39A8 SLC43A1 SLC46A1 SLC46A3 SLC4A9 SLC66A3 SLC9A8 SLN SLPI SLTM SMAD5 SMARCA2 SMIM1 SMKR1 SNRNP70 SNTB2 SNX25 SOX11 SPATA24 SPIC SRSF10 SRSF6 SRSF7 SSRP1 ST3GAL3 ST8SIA3 STING1 STK17A STRIP2 STX8 STYX SUGP1 SULT2B1 SUPT16H SUPT6H SYDE2 SYT6 TAF1B TAF6 TAF7 TANGO6 TAOK3 TAS1R1 TBC1D17 TBX5 TEP1 TERF2 TESC TGFB3 TGS1 THAP1 TIMM10 TIMP2 TLK1 TMCO6 TMEM14A TMEM176A TMEM217 TMEM260 TMEM97 TMX1 TOX TOX2 TP53I13 TP73 TPPP2 TPRA1 TRAPPC14 TRAPPC6B TRIM10 TRIM15 TRIM28 TRIM38 TRMT5 TRPM4 TSKU TSLIG3A TSPAN13 TSPAN17 TTC27 TTC5 TTLL4 TUBB TUFM TXNDC16 TXNIP TXNRD3 UACA UBE2D2 UBE2V1 UBXN2B UFSP2 ULK2 UROS USH1C USP40 UTP20 VCPIP1 VDAC1 VEZF1 VHL VLDLR VTN WASF3 WRAP73 WSB1 YIPF4 YKT6 YWHAQ YWHAZ ZBTB48 ZBTB7B ZC3H4 ZDHHC5 ZFP62 ZNF133 ZNF207 ZNF219 ZNF282 ZNF438 ZNF473 ZNF541 ZNHIT6 ZNRF2 ZRANB1
